Paper: PMC13336320
Gene lists read by software from the paper's tables and supplementary files (Rummagene). Names were converted to human gene symbols, whatever the organism studied; row order is not kept.

Column: v1.xml-Table_1-Gene
Genes (6): CD8A ERI1 MAGI1 MICA SASH1 TSEN54
